Paper: PMC4891033
Source: Rummagene, which extracts columns of genes from supplementary tables. Genes are given as human symbols even where the study used another organism, and not in the table's order.

Column: oncotarget-07-9163-s005.xlsx-Sheet1-Unnamed_0
Caption: the cell line, which may help to determine which of these mechanisms is dominant (**Supplemental Table 4**)
Genes (8): BCL2, PTEN, CD79A, RELB, CARD11, MYD88, MYC, CD79B
